Paper: PMC9347476
Gene lists read by software from the paper's tables and supplementary files (Rummagene). Names were converted to human gene symbols, whatever the organism studied; row order is not kept.

Column: IDRD_29_2104404.nxml--Target_gene
Caption: thereby possibly enabling a clinically relevant EV-based theraoeutic strategy for complex refractory tumor diseases (**Table 1**)  The application of stem cells derived unmodified and functionalized EVs in cancer therapyVEGF—TRA2BESM1mTOR/HIF-1α/VEGFMARCKSActivated caspase pathwayNCOR1AGAP2CCNG1, ADAM10, IGF1RSmad3TFF3SCP-1, Sox2ENAHPLK-1EGFRADAM9EZH2P-gp
Genes (12): ADAM9, AGAP2, EGFR, ENAH, ESM1, EZH2, MARCKS, NCOR1, PLK1, TFF3, TRA2B, VEGFA
